Paper: PMC9875636 (part 2 of 2)
Gene lists read by software from the paper's tables and supplementary files (Rummagene). Names were converted to human gene symbols, whatever the organism studied; row order is not kept.

Column: CNR2-6-e1685-s002.xlsx-Table_S7-Unnamed_10
Genes (302): CYP4A11, ABCB4, CDHR5, CLU, RAB43, ST6GAL1, ZNF513, AUTS2, RDH16, RORC, ACSM2A, FAM149A, PPP1R3C, OAF, F2, SLC51A, SLC22A7, NOS1AP, SGK2, BOK, GPSM1, SOX5, IRF1, PER3, FGFR3, DECR2, CYP27A1, DPP9, RAVER1, DHCR24, PTPA, PTPRF, SLC25A1, NPC1L1, SH3RF2, SLC25A20, SERPINF2, CYP2B6, IL17RB, SAA2, IGFBP2, SLC25A22, EPN1, AJUBA, COL18A1, AKAP17A, MUC20, MKNK2, ACSL1, BHMT, SLCO2B1, SCMH1, FBXO17, UGT2B7, FETUB, SUN2, LPIN3, EPS8L2, SFXN5, ACSM2B, AMBP, ARL4D, PCK2, SLPI, SERPINA5, SEMA4G, AHSG, UNC5CL, ECHDC2, CPED1, ALB, DGCR6L, SORBS3, SLC39A5, SLC38A10, IL17RC, PSD4, NRBP2, TTR, SLC2A4RG, APOL1, ZC3H7B, C1R, APOA5, SLC45A3, ALS2CL, GLYCTK, GPD1, AGMO, IGF2, AKR7L, AKNA, MFSD2A, FADS2, LRRC75B, SREBF2, TRIB3, NR1I3, CYP4A22, NR0B2, AKR1B10, KCNK5, SLCO1B3, NFKBIZ, C1orf226, GAS2, SLC10A1, APOF, SREBF1, FADS1, ACOT2, GALT, BCO2, GNAO1, CYP3A4, CYP8B1, TLE1, CACFD1, FOXP3, PROZ, CEBPB, RBCK1, EBP, PLIN4, HRG, RPS19BP1, CYP3A5, ACACB, AMOTL2, ADAMTSL4, PPIL2, ACSM5, PALMD, CRY2, XDH, MPPED1, SORD, PARP10, GSTM2, CLDN1, HAO2, ARMC6, ELOVL6, CRELD2, C8A, HABP2, DTX4, ATP6V0E2, GBP1, CEBPA, D2HGDH, ANG, HSD17B6, APOC3, PLA2G12B, SLC25A42, MYH14, SLC17A4, TMT1A, PDLIM2, ADH1C, TF, PRKCZ, SPHK2, SLC16A2, NUGGC, SEC16B, H6PD, CHRD, SAA1, MASP2, EHHADH, HNF1A, PIK3AP1, MYO7A, SLC28A1, ARHGEF40, AR, PALM3, EXOC3L4, GPAM, SERPINC1, GALK1, MASP1, ACOX2, CCL16, DIO1, NR2F6, LMNTD2, DDTL, ROGDI, SEC14L2, SHMT1, PKLR, TKFC, CES2, UGT2B4, SLC30A10, CDK18, SLC2A2, PRR5, PNPLA3, ABCG8, BPHL, DCAF11, UGT2B10, CYP1A2, CHRNA4, EPHA1, ACAA1, SCARB1, ABCC6, GPHN, RBP5, MBL2, FHIP1B, COL27A1, TCEA2, ACADS, ABCG5, EPHX2, IGFBP4, ESPN, CYP3A43, MICAL3, CYP3A7, FABP1, SYT7, CYP2J2, C6, ANO1, DENND1A, ASAP3, TSKU, NR1I2, CPN2, CGN, CYP2D7, SQLE, MAPRE3, HSD3B7, GPLD1, CD81, LRMDA, FMO3, SULT2A1, CYP4F2, SH2D4A, DGAT2, C2orf72, UPB1, SLC25A18, CYP4F3, INHBE, CAPN5, KDM5D, BDH1, ADRA1A, MGAT4B, SCD, ACSS2, MLXIPL, HLF, HSD17B13, TNFAIP2, THRSP, SLC2A10, NEU4, ARVCF, CUX2, LY6E, TXNRD2, RGS14, APH1A, SYVN1, HAAO, AQP9, ADGRA3, CYP2C8, PIGR, PLXNB2, PARP3, SDC1, LEAP2, GHR, GBP7, ADAMTS17, FGFR2, CHPT1, AKR1D1, ITPR2, CIC, ITIH1, CRAT, PIPOX, ABCC3, NHERF2, SPTBN2, ABCB11, SAA4, CECR2, CEP170B

Column: CNR2-6-e1685-s002.xlsx-Table_S8-Unnamed_3
Genes (1144): FBXO11, COX7A2, LACTB2, ODR4, POMP, ADCY1, RAB31, PAPOLA, ACY1, FLT1, OGT, MRPL41, SDHAF1, RALB, ATP6V1D, LGALS3, AIDA, PIAS4, PDK4, MXD1, PNPLA6, SAP18, MRPS21, ARFGAP3, HIF1A, TCERG1, NR2F6, ANO8, NXT1, SERBP1, PSMG2, TMSB10, PRR12, EIF2B3, PDGFRB, IL1RAP, CD68, CCNK, RGS1, CCDC69, ATXN10, IGBP1, TAF10, RBM27, SERPINF2, ATP6V1F, SMS, DCN, PLPP3, YBX3, STX4, ETV3, PDCD5, DHX9, SH3BGRL3, RARS1, RBMS1, RPL17, DARS1, NME1, RPL12, SLC22A1, WDR74, PRKCH, COL6A2, CCN2, CAMK1, CTDSP1, NSUN2, MOB1A, CYP4A11, HYAL1, DUSP5, ACTA2, PGM2, NSA2, CNBP, PIP4K2A, DSTN, HBP1, RGS5, CALU, HNRNPA3, PABPC1, ADRA1A, GJA1, IL4R, LYNX1, MGP, H4C14, AGPAT2, PWP1, ARF4, PRAP1, USP53, DAB2, KPNA2, DNAJA3, MRPL33, SERPINA1, CTSK, GADD45B, FARSB, AEBP1, ANXA5, SLC37A4, S100A6, IPO7, NPRL3, FAHD2A, IGFBP4, CKS2, PAK4, MFAP1, TGFB3, ITGB1, PPP2CA, SLC2A10, OSMR, CCDC22, TRIB2, RRP12, TSHZ2, MARCKSL1, ICAM3, ATP7B, KHK, GABARAPL2, ADSS2, IQGAP1, LOC102724594, ARHGEF17, DDX47, SLIRP, CGGBP1, LAMC1, TMEM141, GAREM1, UBQLN2, IFI16, BGN, SWAP70, HLA-DRA, ZBTB1, PNKD, SMURF2, APH1A, ATP1A1, GPNMB, SMC4, ITM2B, PLEKHG2, GBA3, ZC3H15, RNF169, LGALS8, MTMR3, TMPRSS2, TM4SF1, EIF2B1, DECR2, SH3BP5, RBM39, NDUFAF2, RAD23B, MT2A, MSRB1, COTL1, FUT6, SLC46A1, UBL5, KCTD12, CP, RALGDS, RPS24, DEK, NR5A2, PACS1, COL4A1, IMPA2, SMCHD1, SNRNP27, EIF2S2, MT1A, PLA2G2A, CYP2E1, PER3, RNF168, SLAIN2, EIF5, B4GALT5, PLEKHA1, PSME1, TJP2, SLC40A1, SH3GLB1, SURF1, FXYD6, CEP170, EWSR1, ERP44, CDC42, MPC1, IDS, SLC28A1, TRIM15, CLEC3B, TMEM43, RABGGTB, NIBAN2, QDPR, BLVRA, ELF1, QSOX1, ZNF24, WDR43, DNTTIP2, CHD7, TIPARP, CIDEB, TENT5A, SON, LHFPL6, RBP1, EMP1, HNF4A, ZNF638, MRPL50, FXYD2, TSLIG3A, MVD, ARHGAP18, WARS1, UQCR10, RFFL, HSD3B7, C11orf96, SEC23B, NHERF1, CCL3, ASPN, ZBTB38, CDC42EP3, HSD17B10, TRIM44, TRA2B, DCUN1D3, CALD1, PHLDA1, IER5, UBXN6, YPEL5, ARPC2, VMP1, DAD1, ACADS, CXCR4, TSPAN9, SIPA1L2, NFE2L2, BCCIP, ADAMTS1, ALDH1L1, ZNF121, CDC37L1, PPIA, BNIP3L, UFC1, MOB3C, SNW1, LIFR, PTMS, FLNA, NOXA1, MAP4K3, UBXN7, GNAQ, GLS, ARAF, NRIP1, FNDC3B, ALDH3A2, ORMDL3, COL14A1, TXNDC9, TGFBR2, RSL1D1, TCEA3, GTF2B, CRAT, SSNA1, NDRG2, ATP5PF, ALPK3, ADAMTS9, DDX18, PUM3, DEXI, NDUFA1, ADGRF5, ZC3H11A, NPM1, SMARCD2, WDR3, HSBP1, MYL6, H1-4, TOP1, CRBN, MMP19, ADAM10, COL12A1, ITGAV, FERMT3, S100A10, PLSCR1, VWF, PTMA, LBR, CCM2, ACOX2, SEC63, CAVIN2, RSU1, EIF4A1, FTCD, SRSF7, MVK, SRSF3, ZDHHC9, IFITM1, CCDC71L, C1orf162, LMNA, NOP58, SHMT2, ATP5PD, APP, PPP2R1A, PLGLB1, MINK1, AKR1C4, OTUD4, FMOD, BOK, TXNL1, MYO9B, USP12, SMAD3, HECA, UBE2E1, FYN, ISCU, RPL36AL, GSTM4, SERPINB9, MYOF, RPL34, PTS, NDUFA6, IGFBP7, TRIM22, WIPF1, SKP1, ECM1, UPP1, ILF2, COX6C, SNRK, TIMP1, STARD10, PIPOX, USP11, PPRC1, NANS, TUBB6, ADRB2, SMC3, MAK16, LAPTM5, KLHL5, MCEE, PLK3, CD44, ALCAM, AGPAT3, SDE2, TMSB4X, DLGAP4, ZNF444, SUB1, ACP1, ESD, PSMA2, NIPBL, SOCS2, ARSD, ATP5MF, COL6A3, RIF1, RND3, ACTR3, SERPINB1, DLD, RWDD1, MAP4K4, LDHD, NDUFS4, DCXR, ATF5, TMEM165, EMC10, NDUFB7, IDH2, SEC11A, RSRP1, PANX1, ACAA1, DYNLL1, ACACB, SPARCL1, KHDRBS3, PKIG, ZNF22, PDLIM1, DNAJC8, NIFK, ASNSD1, MOGAT2, CAPZA2, YIPF2, RPL14, SSB, SGMS2, KLF10, LSS, LCN2, CRISPLD2, TIMP2, RNF214, ECHS1, ORM2, ADAMTS4, FSTL1, PPP1R16A, CASP7, SAMD4A, MYORG, C1RL, LYZ, C8B, WSB1, RDH16, WDR1, SMAD4, COL5A2, ALKBH7, CYSTM1, MGMT, LUC7L3, HNRNPK, MT1E, TINAGL1, RORC, WBP2, PCSK9, ATP5MK, PRMT1, DPYSL3, MLKL, GMPS, ABCC6, TSC22D1, SLBP, POLR2K, FETUB, SLC9B2, ADNP, PKDCC, ZKSCAN1, VCAN, PAXX, ASGR2, SOCS6, ARAP1, NUCB1, SFPQ, FCER1G, TM7SF2, PALM3, CCL20, AHNAK, DUSP23, SLC27A5, GMDS, LLPH, TPM2, ACP2, FNIP2, SMNDC1, EFEMP1, MFAP4, FGL2, UBE2V1, MPST, ZNG1E, PLEKHO2, PNRC2, ADAM17, TRIP10, EMP3, LAMA2, MARCKS, VIM, TMEM129, ANP32B, TGFBI, UBA52, BTN3A1, MRPL13, IGFBP3, ADAMTS2, BIN1, RAB5A, SHB, ZNF655, FGGY, SAMHD1, GTPBP4, CCL19, CAVIN1, DDX50, TBX3, TFR2, RGS12, HNRNPC, NFIC, EEF1D, RIOK1, PHF1, CCL4, HAL, PPP4R2, KLF15, FAM20C, EPHA3, CYTH2, EEA1, TADA3, GJA4, CRY1, KCTD9, NOP2, ANKRD36C, SLC2A4RG, WDFY1, CCDC80, SLCO2B1, GNG10, PPP1CB, SLC39A5, MCM7, ABCF2, CTNNAL1, GK, MPHOSPH10, RPS9, DYNLT1, CDH5, H1-0, ATP6V1E1, NOLC1, CCDC71, AP3S1, TBK1, HNRNPR, MCL1, SPTBN1, RAB6A, ARCN1, PPID, NOM1, TRMT13, SLC35H1, PINK1, DHTKD1, CCZ1, LGMN, LDHB, SBNO2, ATP1B3, SEPHS2, CDC73, ADAM19, ELK4, CDC42SE1, SLC25A42, TRA2A, EIF4B, PCNP, EIF3M, DUSP6, YWHAE, BLOC1S6, GALNT18, MBD2, HMOX2, BCAS2, CCT7, CASP4, TTC38, EIF3J, SMARCA5, MTHFS, LUM, CRYL1, S1PR1, TPM1, FUOM, MAP1LC3B, MCRIP2, LCP1, STX12, ZNF563, MYLK, G0S2, SNRNP25, GNG11, KPNA4, EPN1, MYADM, ANXA2, TAGLN2, MTRR, YWHAB, HK1, CRIM1, SMAD1, UBE2D3, PGLS, ANTXR1, OLFML3, MYL9, FGG, CTSL, TAX1BP1, CDK17, NNMT, EIF3I, SAT1, CHSY1, GNL3, SRGN, AP1S1, SEC14L1, BTBD19, LY6E, RPS27L, HAT1, FPGS, PLS3, MACF1, OST4, CHMP4B, FMO3, PTPN12, CYTIP, AFMID, PPP2R5C, GNAS, PPP1R18, GLRX, NR1I3, BCL6, FGFR1OP2, ACOT9, REPIN1, SLC25A11, SEC62, CTNNA1, MAP1B, NAA15, HILPDA, UTP14A, BCL2L2, RAB40C, ZNF267, PHF10, PMP22, PVR, TMOD3, CCN1, PLP2, AKAP17A, NCOA7, COL18A1, SEMA4G, ECI1, CHIC2, MAPRE1, PEAK1, ZNF281, MT1X, RGS2, KYNU, ASAP1, EDNRB, UTP3, WDR59, HCLS1, TAF9, THRSP, WTAP, ABCC1, EIF2A, TACC1, SPARC, CD9, MAP3K8, AQR, TNC, NOP10, RNF122, SRP72, LTV1, CSDE1, CEBPA, OGFOD1, CCDC59, CDHR5, MYO10, TCEAL9, WBP1, CD59, NEU4, EPHA2, FBXL3, PTGDS, SETD2, WNK1, GNG5, WDR26, CERS4, SRP14, C2orf72, HNRNPD, HLA-DPB1, MTAP, C1QTNF1, EIF3K, BHMT2, RFNG, SSR4, USP9X, NUP42, ERN1, POLR1C, MAML2, RAD23A, PLIN3, B2M, TRMT10C, S100A4, DCAF11, NHERF2, HMG20B, PRODH2, DNAJA2, YWHAZ, GAMT, GLIS3, UBE2J1, SLC20A2, REXO2, FBN1, DDX5, IVNS1ABP, STBD1, CPNE8, MORF4L2, ESAM, STC1, TSN, COL1A1, TMUB1, DPT, INTS6, ARPC3, SRPX, VAPA, CLIC4, A2M, FAM177A1, OSBPL2, PALLD, PPP2R2A, SLC25A20, IL6ST, NAP1L1, RBM17, MAP2K2, BLMH, CSNK1A1, PSMD12, EPS15, ASPDH, COQ10B, GLYCTK, DPM1, ZFTRAF1, TIRAP, EPOR, DAG1, NAA25, PUS7, C19orf53, ZNF146, HIVEP2, PHGDH, H2AZ1, COL1A2, UAP1, NDUFS5, PARP1, PDE8A, EIF2S1, CAB39, VCPIP1, HINT2, RXRA, TNKS2, DHX15, XRN2, MYC, TXLNG, PREX1, COMT, MRC2, LYAR, LNX2, PFDN2, TBC1D2B, GSTP1, VEGFA, GPD1, THBS1, SYNJ2, TIMP3, PGM1, TMBIM6, IFI27, FKBP8, SNX5, PROS1, ARHGAP10, DGAT2, CCDC50, CCZ1B, MCAM, DUS1L, PPP1R1A, UQCRH, FNBP4, SDF4, MGAT1, YBX1, AKAP12, TSR3, HAAO, NOB1, CHCHD10, CYTH1, RGL1, ST3GAL2, STUB1, MAGOH, EXOC3L4, USP32, SH3BGRL, USP15, ELK3, TNPO1, MMD, RTN4RL2, HLA-B, SOD2, DRG2, PDXP, KCNK5, POLR2E, ETS1, MKNK2, PELI1, TUBG2, MYL12A, EIF3H, CD163, CYP4F3, TMEM176A, CYP2D6, CBX3, RTRAF, HNRNPA2B1, NIP7, PSPC1, RNF13, SDCBP, SEC61B, TMEM14B, OSBPL8, OCEL1, GNA13, PPIL4, RPS15, VDAC2, TMEM175, EIF3D, IL32, RAP1B, CD93, RAD21, DUSP11, XRN1, SLC25A1, COLEC11, CENPX, EIF5B, EPS8, BTBD1, LLGL2, BRIX1, UPF3B, DDX3X, RAB11A, ANPEP, ERLEC1, FKBP10, ATP6V0E2, DLST, ZFAND5, RSL24D1, C2, MTUS1, INHBE, PALM2AKAP2, RGS14, UBA2, RCC2, PECAM1, FMNL2, C11orf58, TEX10, ZFYVE16, COX5B, ASAH1, STEAP4, CTNND1, S100A11, TUBA1A, RNF149, CCL21, COXFA4, RB1CC1, C7, NDUFA11, TRMT112, EXT1, UTP11, CCT2, NUFIP2, TSR1, PICALM, CD74, TUT4, PPA1, CALM3, RUNX1, STX7, EPAS1, FIS1, COL4A2, GSDMB, CUL4A, TEAD1, PAIP2, CPN2, AOX1, GALE, TIMM10B, PCMTD2, ITGA1, KIF1C, PCMTD1, SENP5, GEM, SGSM3, RGCC, GUK1, CTTNBP2NL, MAP3K5, CHMP2A, COPS5, DNAJA1, SSBP1, DNAJC10, SF3A3, ALYREF, LRCH1, ACBD3, SLC38A2, DDX21, MAPK1IP1L, TMA7, RNF181, TESK1, ETF1, BOD1, NACA, TERF2IP, HLA-DPA1, NIN, MAT1A, TXN2, NSUN6, APOLD1, RAB17, NUCLEOLIN, GALT, TPM4, CCL2, BIRC2, SPP1, CTNNB1, SLC25A25, RHBDD3, TTC3, CAPN2, ERGIC3, SLC20A1, ZNF207, NIPSNAP1, CYBRD1, ETV6, ELF3, RAN, MALSU1, ACBD4, SECISBP2L, SF3B6, ANXA1, TAF1D, LIME1, DDX10, HNF1A, TASOR2, HNRNPH2, RNF10, H4C8, PSMA1, EPHX2, FAM149A, MRPS34, FAH, BRD7, CCT5, SNRNP40, MYL12B, ITIH1, CEBPZ, CD53, TNFRSF10D, TST, FBLN5, ANXA10, TRIR, HNRNPU, EIF6, USO1, IGF2, SLC25A10, CLU, TMEM126B, STEAP3, ATP6V1G1, ZDHHC8, CYP27A1, BCL7B, ERBB3, TBC1D15, SLC25A51, SH3RF2, CBS, ATP5F1C, SLC25A3, CTSS, NCAPH2, RBP5, SLC25A38, HSD17B6, GTF3C6, EIF3C, CNN3, ANKRD12, STIP1, GCHFR, SPRY2, TNFRSF11B, METTL1, PIM1, RPL39, SGSM2, PCBP2, KBTBD2, RAB27A, PLK2, INHBC, CYC1, IRAK2, CXCL12, UTP4, DDX39B, NUPR1, HIPK3, MED4, ACSM5, COL3A1, GSPT1, LOXL2, TUG1, PPA2, SLC39A14, ANXA9, TAGLN, EIF1B, MRC1, RPRD1B, TPD52L2, CLIC1, MRPS17, CRY2, TNPO2, STK4, ATP5F1D, PPP4R3B

Column: CNR2-6-e1685-s002.xlsx-Table_S9-Unnamed_1
Genes (869): ELF1, RGS5, RGCC, CLIC4, HIPK3, FLT1, IER3, CYBRD1, RHOA, HBP1, TBC1D15, RNF122, RBM17, PPA1, MKLN1, EIF4A1, SNRK, CTNNAL1, USP32, SNW1, CHD7, GTF2B, PGM2, CHSY1, GJA4, KPNA1, DDX10, FARSB, TMEM263, IER5, DDX21, PITPNB, CHST15, ZC3H15, PDCD4, NAP1L1, FHOD1, HIF1A, MT2A, EIF2B1, UBL5, CASP1, MTAP, URI1, SNRPD3, ANTXR1, ERP44, SH3BGRL3, ANK3, CD68, UTP4, ARRDC2, GGT5, TM4SF1, STAG2, TCEAL9, MCAM, TERF2IP, TSR1, SMAD4, CAMK2D, SYNCRIP, TFDP1, DNAJA2, MTUS1, SAMHD1, NFKB1, ADSS2, RELL1, NDUFA6, DNAJC8, NCOA7, ALPK3, ACTR3, SMAD5, MAP2K4, PDE4D, TAF12, DSTN, NOLC1, YPEL5, EIF4G2, CGGBP1, LAMA4, ELK3, APP, CTSS, SMS, RBPMS, CAPZA2, WARS1, ZBTB1, KCTD12, CARMIL1, IL1RAP, CD93, SP100, PLSCR4, DEK, MAP3K5, SGMS2, PDLIM1, ABCC1, RND3, ARID5B, SPTBN1, LACTB2, CFAP97, PLPP3, WIPF1, DYNLT1, CAVIN1, RPS6KB1, SPATS2L, UTP11, PAPPA2, DPYSL2, CCNK, MOB1A, TOP1, RPL39, SAMD4A, PSME1, STK4, SUB1, ETF1, SLC9B2, RCC2, SOCS2, RABGEF1, TXNL1, MCL1, RGS1, ZNF267, QSOX1, SLC20A1, STX12, PLP2, COPS2, USP12, PPP2R2A, ADAMTS1, MMP19, CDC42, NANS, MOB3C, HIPK1, DUSP6, LCOR, GEM, SCLT1, JAK1, JMJD6, MAGOH, COX6C, EIF3M, KALRN, REST, UQCRH, DENND5A, TMSB4X, SAT1, WWTR1, RNF149, PHF10, B2M, UACA, LDB2, TAGLN2, COL14A1, PODXL, NSA2, SEC11A, ITGB1, TRIM44, TIAL1, SRPX, ERN1, MBNL1, CAPN2, PANX1, PRKCH, CRY1, LAMC1, CD9, PPP2CA, PHACTR2, NFE2L2, F2R, NOB1, RSU1, POLR1C, ZNF24, MT1X, EIF1B, CDC42EP3, FAM13B, MBD2, ZBTB38, IRAK2, MAPK8, RWDD1, SIPA1L2, RBM27, MACF1, FXYD5, ARF4, EFEMP1, PSMA2, ATP1B3, LGALS8, PTS, IFI16, ADAM17, COL1A1, PDE4B, HLA-DRA, SMCHD1, PMP22, MT1E, ISCU, ARMCX3, GADD45B, TRIO, ANXA5, MAPK1IP1L, HECA, WDR26, KPNA2, MYO10, ZEB2, ZFAND1, COL6A3, MAP3K8, LARP4, KTN1, EPHA3, TPM4, ITM2B, SERPINB9, SUGT1, CCT2, DDX5, CALD1, UPP1, SENP5, KLHL2, BGN, TNPO1, PSIP1, TACC1, COQ10B, PRPF38B, SH3GLB1, UBXN7, MAP4K4, CEP170, MAK16, SLC4A7, STX7, CHMP4B, NFASC, TSC22D1, SRGN, NUP153, ATP6V1D, CRIM1, BRIX1, HSPG2, WDFY1, POLR1H, CLIC1, HLA-B, MYL9, MPHOSPH10, TRA2B, RRAGA, MTRF1L, CSGALNACT2, EPB41L4A, HNRNPA2B1, SMN1, PPP3CA, CDC37L1, CPNE8, FILIP1L, HNRNPU, TCP1, AFAP1L1, MMP2, IFNGR2, MYL12B, ARFGAP3, TANC1, CAMSAP2, MAP1B, FKBP10, KLHL5, CASP7, HNRNPH2, QKI, PLA2G2A, GYPC, USP15, RAP1A, PBDC1, DSE, DUSP5, TINAGL1, GNL2, LIMA1, CD83, GALNT18, MS4A4A, ESAM, PLK2, PCMTD1, HCLS1, PDLIM7, FUS, ANXA1, PPIL4, PPIA, MBNL2, ADAM10, AHCTF1, PAIP2, SKP1, PCNP, PTP4A3, ADRB2, SMNDC1, BNIP3L, DPM1, XRN2, GAREM1, CTSK, TRAPPC6B, SMARCA5, SASH1, DDX47, LCP1, FSTL1, PHLDB1, LPP, MAX, C11orf96, ZNF37A, CNOT6L, KBTBD2, DDX50, UHRF2, PELI1, TMEM14B, PDCD6IP, PRDM2, STRN3, MFAP1, SERPINB1, WLS, UBQLN2, PPP1CB, ODF2L, RPGR, RAB6A, ADAMTS4, UFM1, PLEKHG2, IVNS1ABP, TOP2B, SLA, EIF3I, BLMH, CAB39, GALNT1, ZNF451, GNAS, BICD2, ARHGAP10, CCL3, CDC27, PDK4, ECM1, POLR2K, DPYSL3, TGFBR2, TXN, B4GALT5, SEC62, TGFB3, PALM2AKAP2, CRBN, NUCLEOLIN, WTAP, PWP1, USP6NL, GLS, PAPOLA, FYTTD1, SRSF10, CTNNB1, CCDC50, BLOC1S6, FBN1, NAA15, REXO2, CAV1, SDE2, YWHAZ, CNN3, CXCL12, CD163, GPNMB, UBE2J1, MCEE, LYZ, GNL3, RPS24, NUP42, MAP1LC3B, ETNK1, GTPBP4, VCAN, ADGRF5, CWC27, ARCN1, PPA2, STEAP4, OSMR, DENND4A, SRP19, SPTLC1, CHMP3, IFI27, BTBD19, FBXO11, RAB1A, GJA1, SHOC2, HNRNPD, NCBP2, MMD, TLE3, YBX3, PDCD5, RIF1, NME1, PHLDA1, SEM1, NABP1, CAP1, ATXN10, CBLB, ACBD3, TFPI, NUFIP2, LUM, ATP1A1, EIF2A, GSN, VIM, DYNC1I2, MSANTD3, CD74, MARCKS, SHB, HNRNPR, PLEKHA1, ERG, COL1A2, BAZ1A, ARAP2, NAA25, UTRN, COL5A2, PLGLB1, GTF2H1, SH3BGRL, UAP1, CASP4, PDGFRB, MSR1, VDAC2, NIFK, MARCKSL1, LNX2, NXT1, ANP32B, UBE2E1, TBXAS1, MATR3, ACSL3, COL12A1, MYL6, EPAS1, PTGDS, SMAD3, MYL12A, IQGAP1, EIF5, CCDC102B, STC1, EIF3H, AP3S1, FBXL3, NRP2, CCT5, IL6ST, ZNF529, ZMYM4, ZEB1, RNF6, MORF4L1, DHX15, THY1, APOLD1, PPP2R5C, GLRX, NR5A2, SOCS6, ARHGAP18, BCL6, GLIS3, TBCA, ABCE1, ARPC3, AHNAK, TNFRSF10D, CCDC71L, SMIM26, ELK4, HK1, NEXN, FBLN1, SEC14L1, NSMCE2, GSPT1, MRC2, QTRT2, ATP6V1E1, YBX1, SRP14, NIP7, COL3A1, RGS2, SLK, SMC4, EMG1, RRP12, PNRC2, BCCIP, DCN, BACH1, SPRY1, MYADM, ESD, FLNA, TOMM6, NRP1, ZNF189, TCF4, FYN, AMD1, LIFR, ADD3, PTPRC, PIP4K2A, VCL, SPARC, BTBD1, ATE1, RBMS1, TUBA1A, RAN, CCL21, PODN, GABARAPL2, POMP, COL5A1, RABEP1, PTPN2, SF3B6, SERPINB8, GNG10, SKIL, YAP1, SERPINE2, PEX11B, SWAP70, SRSF1, GCLM, ILF2, TMOD3, TARS1, CHD1, S100A6, MLKL, ITGA1, ETV3, WDR43, RPRD1A, MIER1, VCPIP1, LGALS3, PEAK1, FMNL2, PAIP1, RBM3, FKBP1A, CD44, MAP4K5, PSMG2, IPO7, DLD, NUDT4, RNF19B, AXL, HLA-DPB1, TIMM10B, ASPN, PDLIM5, CDK17, RAP1B, ASAH1, NAMPT, DUSP11, UQCRB, MRPL50, CDH5, COL6A2, RALB, LCN2, PICALM, STK24, RBP1, DAB2, CNOT2, FGL2, SAP18, HNRNPK, RPS27L, CCL4, CD53, RFFL, SH3BP5, SEH1L, TBK1, PTP4A2, SSBP1, NDUFS4, RPRD1B, NOP58, KIF5B, GK, ITGAV, RAD21, PNPLA8, ZNF22, TXLNG, PCMTD2, CP, RBMS3, PPP1R18, NPM1, SLC6A6, CCDC80, CNOT7, NT5C2, PLK3, NDUFB4, ZNF143, ZFYVE16, MYC, PALLD, RALGDS, SRP72, OST4, EIF5B, IL33, MFAP4, TJP1, THBS1, RGL1, DDX3X, FOXP1, TNIK, RIMKLB, PLSCR1, MYOF, CHD3, TMA7, CD302, PPP2R5E, DNTTIP2, CBX3, RAB9A, ABLIM1, RNF168, EDNRB, SNX5, ANXA2, MFF, ETV6, MAT2A, ZNF83, SYF2, SESN1, FGFR1, CAPZA1, TANK, INTS6, LRRFIP1, RNF13, SPP1, CCL2, SERBP1, ASAP1, PGM3, PDCD10, PPID, TPM2, MAPRE1, S1PR1, GNAQ, RAB11A, ENG, NOL10, UTP14A, TGFBI, SEC63, EIF2S1, LIMS1, EIF2S2, EXOC6, EMP1, SPRY2, C7, PPRC1, ADAMTS9, PTMA, CBFB, PRMT1, FXR1, WAC, CCL19, RAB18, VWF, ADCY3, MAP4K3, KLF10, FBLN5, AIDA, KIAA0040, WDR3, ANKRD28, ATP6V1G1, DCUN1D3, YWHAB, OTUD4, TXNDC9, CTTNBP2NL, UBA2, CTSL, CYTIP, FNDC3B, TMEM43, HLA-DPA1, GNA13, SDCBP, TRIM22, RAB5A, EEA1, SPARCL1, OLFML3, PPP4R2, INHBA, TSLIG3A, ADAM19, EPB41L2, PIM1, SF3A3, HILPDA, USP16, CALU, TIPARP, HIVEP2, NOP2, PANK2, DNAJB6, CHD2, BZW2, FXYD6, TIMP2, PTPN12, HNRNPC, CCZ1B, SLC38A2, DKC1, OGFOD1, LOXL2, EPS15, PLIN3, PKM, RSL1D1, LMCD1, ARHGDIB, USP53, TNKS2, COL4A1, YWHAE, UBE2I, TIPRL, VAPA, GNG11, DPT, ZFC3H1, IL15RA, PACS1, ZNF121, EIF3J, S100A10, DYNLL1, AKAP12, ARHGAP26, RUNX1, NOM1, ACP1, BOD1, SOD2, TEAD1, C11orf58, CUL4B, KPNA4, EXT1, PABPC1, CAST, PDGFRA, ARPC2, FCGR2A, C1QTNF1, THUMPD1, PXN, MTHFD1L, NRIP1, HNRNPAB, HLA-DRB1, DHX9, RC3H1, HNRNPA3, PLEKHO2, FHL1, SDAD1, CAVIN2, CCNH, BCLAF1, EPS8, DDX18, SMAD1, TUBB6, CRISPLD2, YTHDF2, MRC1, HSBP1, ETS1, LAPTM5, ATF2, RAB31, AEBP1, USP11

Column: CNR2-6-e1685-s002.xlsx-Table_S9-Unnamed_10
Genes (302): ATP7B, SLC17A1, PHLDB3, IDH2, EI24, PLEKHH3, SLC26A1, RETREG2, CRYL1, NAPRT, RXRA, PEX26, PGM1, SLC25A25, SFXN1, SLC2A4RG, STEAP3, FAH, SSNA1, NME4, ADRA1A, HNF1A, AHDC1, LIAS, ALDH4A1, SESN2, ABHD15, TXN2, GLYCTK, AP1S1, ST3GAL5, PCSK9, ERGIC3, SHMT2, ORM2, USF2, C2orf72, TTC38, SEMA4G, WBP1, SH3RF2, NADK, DPYS, MGAT4B, DUS1L, CD99L2, SNTA1, DGCR6L, NUCB1, MFN2, NR1H3, PPP1R1A, HDAC5, DHRS4, PARP2, LAMTOR1, TMEM101, MVD, LSS, SLC25A38, SREBF2, DECR2, POLDIP2, BCAT2, NR1I3, LRRC37A2, UCK1, MARK4, TARS2, IFT27, CHST13, CALM3, APH1A, TFR2, EPN1, GPAM, CC2D1A, HAX1, PPP1R16A, ERBB3, CYP4A11, TMEM134, KHK, SLC26A6, AGPAT3, ZC3HC1, DVL2, TMEM219, BCAR3, HNF4A, PLEKHF1, PLD3, CEP85, ABCC6, SLCO2B1, REPIN1, SNURF, MCRIP2, PRR12, SNX29, SIAH2, SLC20A2, EHMT2, VKORC1, SMARCD2, PRKCZ, SIRT2, FAM149A, TMEM9, CORO1B, ZMYM3, TBC1D24, SHMT1, SLC40A1, GALK1, SLC46A1, CXXC5, ACAA1, ZDHHC8, NHERF2, SLC26A11, MAZ, PINK1, NHERF1, PTPA, MFSD2A, ACOT2, LY6E, SLC25A44, FAM184A, ATG4D, SLC25A22, EPHX2, ARSD, TADA3, PDLIM2, QDPR, HSD17B6, RFNG, OCEL1, CAPN5, EXTL3, SPHK2, ZFAND2B, TAB1, FBXW4, ACP6, SLC2A10, TBC1D10B, AFMID, PCTP, GPD1, MTFR1L, SYNPO, ECHS1, LZTS3, PLPPR2, POLR2E, MPST, ESRRA, NAA60, MPPE1, MRPL4, HAAO, PKLR, ARF5, PIAS4, CBX4, CCM2, RNF167, CACFD1, SDHAF1, KLF15, CFAP20, TCEA3, ZNF563, DGAT2, RORC, PAK4, INHBE, CYP27A1, ARAF, CMTM8, SDC1, SHKBP1, PLA2G12B, DHTKD1, AOX1, FGGY, SLC25A42, CPOX, ST3GAL2, SEPHS2, SNAP47, CLPTM1L, C2, ACOX2, TUBG2, MOSPD3, KCNK5, DEXI, TMEM25, ACACB, TMPRSS6, SURF1, SCARB1, CEBPA, HADH, SLC39A5, FPGS, MKNK2, ZFTRAF1, SLC23A1, PTPRF, ASB13, MGAT1, RGS14, ACY1, OGFOD2, AGMAT, RNF214, DNAJB2, C6orf136, MAT1A, AKT1, IGFBP4, IMPA2, MMACHC, FBP1, TBC1D13, SFXN5, CCDC22, SNRNP25, CRY2, RABAC1, CYP4F11, EXOC3L4, TIRAP, ACP2, IVD, RMND1, SAT2, NR1D2, ZNF362, NEU4, SYT7, DCAF11, ANXA9, ACADS, HMG20B, MAP3K11, AKT2, BCL7B, SLC25A20, STBD1, ITPK1, CYP2E1, NQO2, TMEM129, ACSM5, CCDC69, ADCY1, PIPOX, SLC38A4, LRRC3, ATP6V0E2, RAB1B, THRSP, TTPAL, SIGMAR1, SAP130, BOK, RGS12, TSPAN17, PCYT2, ZER1, TIMELESS, COMT, IL17RC, GNPTG, TSR3, H1-0, DHRS4L2, FAM3A, HSD3B7, ZNF75D, TBL1X, NIPSNAP1, PIK3R1, CDHR5, SCUBE1, NTHL1, CENPX, TOB1, ELMOD3, LHPP, SMPD1, SEC14L2, NR2F6, SLC28A1, SLC13A3, QPRT
